Gene lists read by software from the paper's tables and supplementary files (Rummagene). Names were converted to human gene symbols, whatever the organism studied; row order is not kept.

Genes (10): AKAP1, BSN, FBN1, HECW1, IRS1, ITK, KCNG4, MUL1, OBSCN, OPHN1
Column: pone.0333180.s001.xlsx-Reactome_mineralized-Genes; pone.0333180.s003.xlsx-Reactome-Genes

Genes (23): ACACB, AGTR2, BSN, DHH, DOCK9, EVPL, EXOC4, IHH, NCOR2, NOD1, PLCB4, RAB10, REC8, RGS20, RRAGB, SHH, SLIT2, SYMPK, TEX15, TRPM8, UBR4, VPS53, XIAP
Column: pone.0333180.s002.xlsx-Reactome-Genes

Genes (19): ACACB, AGTR2, DHH, EXOC4, EXPH5, IHH, LAMA3, NCOR2, NOS1, PLCB4, RAB10, REC8, RGS20, RIPK4, RRAGB, SHH, SIMC1, SLIT2, XIAP
Column: pone.0333180.s002.xlsx-Wikipathway-Genes

Genes (8): DOCK9, NCOR2, NOD1, NOS1, PLCB4, SHH, SP110, XIAP
Column: pone.0333180.s002.xlsx-MsigDB-Genes

Genes (6): AGTR2, LAMA3, NCOR2, NOS1, SHH, XIAP
Column: pone.0333180.s002.xlsx-Biocarta-Genes

Genes (8): DOCK9, EXOC4, LAMA3, NCOR2, RRAGB, SHH, SLIT2, XIAP
Column: pone.0333180.s002.xlsx-NCI-nature-Genes

Genes (187): A1BG, A2M, AARSD1, ABCB10, ACAD9, ACSM5, ADAMTS4, AFG2B, AKT3, ANKMY2, APLNR, ATF6B, ATP6V0A1, AVIL, BBS7, BIRC2, BIRC7, BLVRA, BSG, C10orf88, C1orf87, CAVIN1, CCDC40, CCDC51, CCNYL1, CD44, CD79B, CDH13, CDK15, CDK5RAP1, CEP170, CHIA, CLEC11A, CLEC3A, COLQ, COPS7B, CPA6, CPNE5, CPSF4, CRY1, CRYL1, CSTF2T, CTU2, CUL2, DCAF10, DCAF12, DDHD2, DDX19B, DEFA1, DEFA6, DGCR8, DIABLO, DLK1, DNAAF19, DPH1, DTNBP1, DYNC2I2, E4F1, EDA, EFR3A, EGFL6, EIPR1, ENPP6, ERMAP, EXOC1, EXOC3, EXOC6, EXOC8, FBXL4, FBXW7, FCF1, FGFRL1, FKBP14, FOSL2, FPR2, FRMD1, FTH1, FUZ, GAST, GDI1, GFER, GGA1, GMCL1, GML, GMNN, GPR156, GPS2, H1-1, H4C1, HAVCR2, HIF1AN, HSPA5, HSPB8, IKBIP, IL13RA2, IL1R2, INSL5, ITGA9, KCMF1, KIF3A, KLHDC3, KLHL2, LACC1, LGALS3, LGALS8, LGALS9, LGALS9C, LRRN2, LYPD3, LYZL1, LYZL2, METTL2A, MIOS, MOCOS, MRM1, MRPL10, MRPS24, MRPS34, NCAPH2, NIFK, NKAP, NRP1, PAK5, PARD6B, PCNX3, PDE4DIP, PHAF1, PI4KA, PLK1, POGLUT1, PPME1, PPP1CA, PPP1CC, PRAF2, PRG3, PRICKLE3, PRIM2, PSMD7, PTPRK, RAD50, RBFA, RBM24, RP2, RPL30, RUFY1, SCCPDH, SCGB1D4, SCGB2A2, SELENOO, SERPINA5, SETDB1, SIGLECL1, SKAP1, SLAMF1, SLX1A, SNAP29, STX11, STX5, SUSD3, SYCE3, TACC1, TARBP1, TBC1D22B, TBL1Y, TFDP3, TGOLN2, THBS3, TMBIM6, TPCN2, TPM1, TRMT1L, TXLNA, TXLNG, TYW1, VPS50, VWA5A, VWCE, ZBBX, ZC3H3, ZNF444, ZNF696, ZNF71, ZSCAN12, ZSCAN20, ZSCAN5A, ZYG11B, ZYX
Column: pone.0333180.s002.xlsx-Bioplex-Term

Genes (29): ACACB, DHH, DOCK9, EVPL, EXOC4, EXPH5, LAMA3, NCOR2, PZP, RAB10, RGS20, RIPK4, RRAGB, SLIT2, SNX4, SNX8, SYMPK, TACC2, TANC2, TEX15, TGM3, TGM4, TRPM8, UBR4, VPS53, XIAP, ZNF70, ZNF8, ZZEF1
Column: pone.0333180.s002.xlsx-Bioplex-Genes

Genes (6): CKAP5, EXOC2, EXOC8, FIP1L1, PPP1CA, WDR33
Column: pone.0333180.s002.xlsx-Humap-Term

Genes (108): ABL1, AKT1, APC, APP, AR, ARRB2, ATG12, ATM, ATXN1, BRCA1, CALM1, CALM3, CAMK2A, CASP3, CASP8, CBL, CCT4, CD40LG, CDC42, CDK1, CDK2, CHUK, COPS5, COPS6, CREBBP, CRK, CSNK1E, CSNK2A1, DLG4, DYNLL1, EGFR, EP300, EPB41, ERBB2, ESR1, ESR2, FOS, FYN, GABARAPL2, GNAI2, GNAI3, GRB2, GRIN1, GRIN2B, GSK3B, GSTK1, HDAC1, HDAC2, HDAC3, HDAC4, HSP90AA1, HSPA1A, HTT, INSR, ITGB1, JUN, MAP1LC3B, MAP3K3, MAP3K7, MAPK14, MAPK3, MAPK8, MCC, MTOR, MYC, NCK1, NCOR1, NFKB1, NFKBIA, NR3C1, PDGFRB, PEX2, PIK3R1, PMP2, PRKAB1, PRKACA, PRKCA, PRKCB, PRKCD, PRKDC, PTPN6, RAF1, RELA, RHOA, RO60, RPS27A, RPS6KA3, RUVBL2, SGK1, SIN3A, SLC2A4, SMAD1, SMAD2, SMAD3, SMAD4, SMAD9, SMARCA4, SP1, TGFBR1, TNIK, TRAF2, TRAF6, TRIM21, UBB, UBC, USP7, YWHAB, YWHAE
Column: pone.0333180.s002.xlsx-PPIhub-Term

Genes (33): AKT1, AKT2, ATM, CAMK1, CAMK2A, CAMK4, CDK1, CDK2, CHEK1, CHUK, CSNK1A1, CSNK1E, CSNK2A1, GSK3B, MAP3K2, MAP3K3, MAPK1, MAPK14, MAPK3, MAPK8, MTOR, PRKAA1, PRKAA2, PRKACA, PRKACG, PRKCA, PRKCB, PRKDC, RPS6KA3, RPS6KA6, RPS6KC1, RPS6KL1, SGK1
Column: pone.0333180.s002.xlsx-KEA_2015-Term

Genes (9): ACACB, BSN, EVPL, NCOR2, NOS1, RIPK4, TICRR, UBR4, XIAP
Column: pone.0333180.s002.xlsx-KEA_2015-Genes

Genes (8): LAMA3, NCOR2, NOS1, REC8, SNX4, SYMPK, TACC2, XIAP
Column: pone.0333180.s002.xlsx-CORUM-Genes

Genes (258): AAK1, ACVR1, ACVR1B, ACVR2A, ACVR2B, AKT1, AKT2, AKT3, ATM, ATR, AURKA, BCKDK, BMP2K, BMPR1A, BMPR1B, BMPR2, BRAF, BRSK1, BRSK2, BUB1, CAMK1D, CAMK1G, CAMK2A, CAMK2B, CAMK2D, CAMK4, CAMKK1, CAMKK2, CDC42BPA, CDC42BPB, CDC7, CDK1, CDK10, CDK12, CDK13, CDK14, CDK16, CDK17, CDK18, CDK19, CDK2, CDK3, CDK4, CDK5, CDK6, CDK7, CDK8, CDK9, CDKL1, CDKL5, CHEK1, CHEK2, CHUK, CILK1, CIT, CLK1, CLK2, CLK3, CLK4, CSNK2A1, CSNK2A2, DAPK1, DAPK2, DAPK3, DCLK1, DCLK2, DSTYK, DYRK1A, DYRK1B, DYRK2, DYRK3, DYRK4, EEF2K, EIF2AK1, EIF2AK2, EIF2AK3, EIF2AK4, ERN1, FAM20C, GAK, GCK, GRK1, GRK2, GRK3, GRK4, GRK5, GRK6, GRK7, GSK3A, GSK3B, HASPIN, HIPK1, HIPK2, HIPK3, HIPK4, HUNK, IKBKB, IKBKE, IRAK1, IRAK4, LATS1, LATS2, LRRK2, MAK, MAP2K1, MAP2K2, MAP2K5, MAP3K1, MAP3K10, MAP3K11, MAP3K15, MAP3K19, MAP3K2, MAP3K20, MAP3K21, MAP3K3, MAP3K5, MAP3K6, MAP3K9, MAP4K1, MAP4K4, MAP4K5, MAPK1, MAPK10, MAPK11, MAPK15, MAPK3, MAPK7, MAPK8, MAPK9, MAPKAPK2, MAPKAPK3, MAPKAPK5, MARK1, MARK2, MARK3, MARK4, MASTL, MELK, MINK1, MKNK1, MKNK2, MOK, MOS, MST1, MTOR, MYLK4, MYO3A, MYO3B, NEK1, NEK11, NEK2, NEK3, NEK4, NEK5, NEK6, NEK7, NEK8, NEK9, NIM1K, NLK, NUAK1, NUAK2, OSR1, PAK1, PAK2, PAK3, PAK4, PAK6, PASK, PBK, PDK1, PHKG1, PHKG2, PIM1, PIM2, PIM3, PINK1, PKN1, PKN2, PKN3, PLK1, PLK2, PLK3, PLK4, PRKACA, PRKACB, PRKCA, PRKCB, PRKCD, PRKCE, PRKCG, PRKCI, PRKD1, PRKD2, PRKD3, PRKDC, PRKG1, PRKG2, PRKX, RAF1, RIPK1, RIPK2, RIPK3, RIPK4, ROCK1, ROCK2, RPS6KA2, RPS6KA3, RPS6KA4, RPS6KA5, RPS6KA6, SBK1, SGK1, SGK3, SIK2, SIK3, SLK, SMG1, SNRK, SRPK1, SRPK2, SRPK3, STK10, STK11, STK17A, STK24, STK25, STK26, STK3, STK32B, STK32C, STK33, STK38L, TAOK2, TBK1, TGFBR1, TGFBR2, TLK1, TLK2, TNIK, TP53RK, TRPM6, TRPM7, TSSK1B, TSSK2, TSSK6, TTBK1, TTBK2, TTK, UHMK1, ULK1, ULK2, VRK1, VRK2, WNK1, WNK3, WNK4
Column: pone.0333180.s002.xlsx-The_kinase_library-Term

Genes (38): ACACB, AGTR2, BSN, DHH, DOCK9, EVPL, EXOC4, IHH, LAMA3, MEI1, NCOR2, NOD1, NOS1, PLCB4, PZP, RAB10, REC8, RGS20, RIPK4, RRAGB, SHH, SLIT2, SNX4, SNX8, SP110, SYMPK, TACC2, TANC2, TEX15, TICRR, TRPM8, UBR4, VPS53, XIAP, ZFP3, ZNF17, ZNF70, ZNF8
Column: pone.0333180.s002.xlsx-PFOCR-Genes

Genes (8): AKAP1, FBN1, IRS1, ITK, KCNG4, MSX1, OBSCN, OPHN1
Column: pone.0333180.s003.xlsx-Bioplanet-Genes

Genes (5): AKAP1, FBN1, IRS1, ITK, MSX1
Column: pone.0333180.s003.xlsx-Wikipathway-Genes

Genes (8): AKAP1, FBN1, HECW1, IRS1, ITK, MSX1, OBSCN, PZP
Column: pone.0333180.s003.xlsx-Elsevier-Genes

Genes (60): A2M, ABRAXAS2, ALDH2, ALDH3A1, APBB2, ARMC6, ASCC1, BZW2, CA8, CDC37, CDK15, CNGA3, CST1, CST2, CST4, DDX19B, DDX31, DEFA6, ENTREP3, FCF1, FRMD1, GAPDHS, GDPD1, GSDME, GUCY1B1, HAUS7, HSP90AB1, ICE2, KHDC4, LDLRAD4, LYPD4, MAPK6, NPAS1, NPPA, ODAPH, PDE4DIP, PEX19, PPP6R2, PRKACB, PRKACG, PRKAR2B, PRSS37, RANBP6, RBM24, REEP5, RPP25, SCN3B, SLC39A12, SLC39A4, SNX27, STAMBP, SUSD3, TBC1D22B, TFG, TRHDE, UGT1A10, ZFP41, ZNF354C, ZNF408, ZSCAN20
Column: pone.0333180.s003.xlsx-Bioplex-Term

Genes (8): AKAP1, FBN1, HECW1, ITK, KCNG4, MUL1, OBSCN, PZP
Column: pone.0333180.s003.xlsx-Bioplex-Genes

Genes (93): AKT1, ALB, ARRB2, ATM, BCL2, BTK, CALM1, CAV1, CBL, CDC42, CDH1, CDK1, CDK2, CHUK, CREBBP, CRK, CSNK1E, CSNK2A1, CSNK2A2, CTNNB1, EGFR, ERBB2, ESR1, FYN, GABARAPL1, GRB2, GRIN1, GRIN2B, GSK3B, HDAC2, HNRNPK, HSP90AB1, HSPA8, IGF1R, IKBKB, IKBKG, INSR, IRS1, ITGB1, JAK1, JAK2, LCK, LYN, MAPK1, MAPK10, MAPK14, MAPK3, MAPK8, MAPK9, MTOR, NCK1, NPM1, PIK3CA, PIK3R1, PLCG1, PLCG2, PLK1, PPP1CA, PPP2R1A, PRKCA, PRKCB, PRKCD, PRKCE, PRKCZ, PRKDC, PTK2, PTPN11, RAC1, RHOA, RO60, RPS3, RPS6KA3, SFN, SGK1, SHC1, SMAD3, SMAD4, SP1, SRC, SUMO1, SUMO2, TAF1, TBP, TGFBR1, TP53, TRIM21, UBC, VIM, YWHAB, YWHAE, YWHAG, YWHAH, YWHAZ
Column: pone.0333180.s003.xlsx-PPIhub-Term

Genes (49): AKT1, ATM, ATR, BTK, CDK1, CDK2, CHUK, CSF1R, CSNK1A1, CSNK1E, CSNK2A1, CSNK2A2, EIF2AK2, FYN, GRK2, GSK3B, HCK, IGF1R, IKBKB, INSR, ITK, JAK1, LCK, LYN, MAPK1, MAPK14, MAPK3, MAPK8, MTOR, PLK1, PRKAA1, PRKACA, PRKACG, PRKCA, PRKCB, PRKCD, PRKCE, PRKCG, PRKCQ, PRKCZ, PRKDC, ROCK1, ROCK2, RPS6KA1, RPS6KA3, RPS6KB1, SGK1, SIK1, TEC
Column: pone.0333180.s003.xlsx-KEA-Term

Genes (12): AKAP1, ARMC3, BSN, FBN1, HECW1, IRS1, ITK, KCNG4, MSX1, MUL1, OBSCN, OPHN1
Column: pone.0333180.s003.xlsx-Kinase_perturbations_down-Genes

Genes (13): AKAP1, ARMC3, BSN, FBN1, HECW1, IRS1, ITK, KCNG4, MSX1, MUL1, OBSCN, OPHN1, PZP
Column: pone.0333180.s003.xlsx-Kinase_pert_up-Genes

Genes (7): IRS1, ITK, KCNG4, MSX1, MUL1, OBSCN, OPHN1
Column: pone.0333180.s003.xlsx-Virus_host-Genes

Genes (239): ACVR1, ACVR1B, ACVR2A, ACVR2B, AKT1, AKT2, AKT3, ATM, ATR, AURKA, BCKDK, BMPR1A, BMPR1B, BMPR2, BRAF, BRSK1, BRSK2, BUB1, CAMK1D, CAMK1G, CAMK2A, CAMK2B, CAMK2D, CAMK2G, CAMK4, CAMKK1, CAMKK2, CDC42BPA, CDC42BPB, CDC7, CDK1, CDK10, CDK12, CDK13, CDK16, CDK17, CDK18, CDK19, CDK2, CDK3, CDK4, CDK5, CDK6, CDK7, CDK8, CDK9, CDKL1, CDKL5, CHEK1, CHEK2, CHUK, CILK1, CIT, CLK1, CLK2, CLK3, CLK4, CSNK2A1, CSNK2A2, DAPK1, DAPK2, DAPK3, DCLK1, DCLK2, DSTYK, DYRK1A, DYRK1B, DYRK2, DYRK3, DYRK4, EEF2K, EIF2AK2, EIF2AK3, EIF2AK4, ERN1, FAM20C, GCK, GRK1, GRK2, GRK3, GRK4, GRK6, GRK7, GSK3A, HASPIN, HIPK1, HIPK2, HIPK3, HIPK4, HUNK, IKBKB, IKBKE, IRAK1, IRAK4, LATS1, LATS2, LRRK2, MAK, MAP2K5, MAP3K1, MAP3K10, MAP3K11, MAP3K15, MAP3K19, MAP3K2, MAP3K20, MAP3K21, MAP3K3, MAP3K5, MAP3K6, MAP3K9, MAP4K1, MAP4K4, MAPK1, MAPK10, MAPK11, MAPK15, MAPK3, MAPK7, MAPK8, MAPK9, MAPKAPK2, MAPKAPK3, MAPKAPK5, MARK1, MARK2, MARK3, MARK4, MASTL, MELK, MINK1, MKNK1, MKNK2, MOK, MST1, MTOR, MYLK4, MYO3A, NEK1, NEK11, NEK2, NEK4, NEK5, NEK7, NEK8, NEK9, NIM1K, NLK, NUAK1, NUAK2, PAK1, PAK2, PAK3, PAK4, PAK5, PAK6, PASK, PDK1, PHKG1, PHKG2, PIM1, PIM2, PIM3, PINK1, PKN1, PKN2, PKN3, PLK2, PLK3, PLK4, PRKACA, PRKACB, PRKCA, PRKCB, PRKCD, PRKCE, PRKCG, PRKCI, PRKD1, PRKD2, PRKD3, PRKDC, PRKG1, PRKG2, PRKX, RAF1, RIPK1, RIPK2, RIPK3, ROCK1, ROCK2, RPS6KA2, RPS6KA3, RPS6KA4, RPS6KA5, RPS6KA6, SBK1, SGK1, SGK3, SIK2, SIK3, SLK, SMG1, SNRK, SRPK1, SRPK2, SRPK3, STK10, STK11, STK17A, STK24, STK25, STK26, STK3, STK32B, STK32C, STK33, STK38L, TAOK2, TBK1, TGFBR1, TGFBR2, TLK1, TLK2, TNIK, TP53RK, TRPM6, TRPM7, TSSK1B, TSSK2, TSSK6, TTBK1, TTK, UHMK1, ULK1, VRK2, WNK1, WNK3, WNK4
Column: pone.0333180.s003.xlsx-The_kinase_library-Term

Genes (12): AKAP1, BSN, FBN1, HECW1, IRS1, ITK, KCNG4, MSX1, MUL1, OBSCN, OPHN1, PZP
Column: pone.0333180.s003.xlsx-PFOCR-Genes

Paper: PMC12533897
